Paper: PMC8044226
Source: Rummagene, which extracts columns of genes from supplementary tables. Genes are given as human symbols even where the study used another organism, and not in the table's order.

Column: 41467_2021_21732_MOESM6_ESM.xlsx-Supplementary_Fig_10-Unnamed_1
Genes (30): KCNH7, HIVEP2, SMPX, STX19, ITPR1, POU6F2, PLXDC1, COL5A1, HAPLN4, TDRD1, EFNA5, SRPK1, MGP, FAM20A, MPP1, KCNS1, EIF4E1B, CAMK2G, MAP3K13, FES, ST3GAL6, THEMIS, COX7A1, KLHL13, ADPRHL1, DMKN, CHGA, MYO15A, FBLN7, PRSS16

Column: 41467_2021_21732_MOESM4_ESM.xlsx-Sheet1-Gene_symbol
Caption: the transcriptomic association analysis with randomly rotated maps of the multivariate change pattern for **1**  Supplementary Data 1
Genes (72): KCNS1, CDH13, CAMK2G, THEMIS, COL5A1, OR2L8, CHRNA2, PLXDC1, EXTL2, C1R, MINK1, SHROOM3, MET, CADM1, IGFBP2, EFNA5, RCAN2, KLHL13, HCN1, SLC25A5, POU6F2, GABRA1, HIVEP2, SLC39A10, FLRT3, CIDEA, KCNH7, PRSS16, PHLDA2, ADAM23, FREM3, ADPRHL1, AQP9, SYTL2, EIF4E1B, HAPLN4, MKX, NGB, SRPK1, TUBGCP5, SIRT4, FES, SMPX, FBLN7, FAM20A, RIMKLA, CEP57, BAIAP2L2, RELL2, CABP1, MGP, CHGA, MYO15A, MAP3K13, SHD, CPNE9, NIPAL2, MPP1, COX7A1, ITPR1, NAPEPLD, SLC17A6, NPPA, TDRD1, STX19, ST3GAL6, ASB2, DMKN, DERL1, SOHLH1, GPD2, FGF18
